Gene lists read by software from the paper's tables and supplementary files (Rummagene). Names were converted to human gene symbols, whatever the organism studied; row order is not kept.

Genes (27): DDX21 FCRL5 GADD45B SIAH2 ABRACL CD83 TNF SERPINB9 SLC38A1 NAB2 PPP1R15A IL10 IL21R CREM BCL2A1 NFKBID MT2A IRAG2 SRGN LDLRAD4 NFKB1 CFLAR SEMA7A IRF4 PTPN7 MAP3K8 ARPC5L
Column: 41590_2024_1798_MOESM1_ESM.pdf-0-DUSP2

Genes (29): SERTAD1 LCP1 SLC7A5 LITAF HSPH1 DBI SLAMF7 LGALS3 COX5A TXN JPT1 RPL22L1 XBP1 STMN1 SEC61B TUBA1B ARID5A NOP58 ATG3 FDX1 ARF4 HSPE1 GNG2 SLC39A8 HCST RFTN1 MYDGF S100A11 LYST
Column: 41590_2024_1798_MOESM1_ESM.pdf-0-B3GNT2

Genes (28): PRDX4 EHD4 INTS6 TMED9 SDF2L1 RP9 MANF BIK PIM1 ARPC1B PPP1R14B C12orf75 DNAAF2 HSPA5 HMCES HM13 EIF4A3 ARMH1 CALR PFN1 PTMS CD1C GPR137B IFNGR1 HNRNPH1 SELENOS USP12 ZNF267
Column: 41590_2024_1798_MOESM1_ESM.pdf-0-SPAG9

Genes (28): RANBP2 OGT CCNH PNPT1 IVNS1ABP CRIP3 HSPB1 OSTC DNAJB11 CDK6 HMGCS1 FAM107B ACTG1 CAMK2D TNFRSF1B RGS3 NEU1 SATB1 YWHAH SLC4A7 ECE1 PTP4A1 PDIA6 TOR3A GNG5 PPP1R16B IL15RA SREK1
Column: 41590_2024_1798_MOESM1_ESM.pdf-0-SPCS3

Genes (29): SEC11C SKAP1 DENND4A SMG7 UBR4 RRBP1 KRAS ADA TYMS GABPB1 NSF FKBP11 MACROD2 MID1IP1 CCDC28B ALG5 LGALS1 TUBB4B ZNF318 P4HB USP9X ELL2 RUNX3 TUBG1 BRAF SLBP BIRC2 SYAP1 SMC1A
Column: 41590_2024_1798_MOESM1_ESM.pdf-0-RIF1

Genes (29): SLC38A2 ACTB JARID2 BRCA2 BORCS5 ATAD2B CCNT2 LACTB IFI30 IL6ST RPE BAZ2B MCTP2 GMPR YTHDC2 SEC61A1 SPTBN1 BCOR CEP290 AP1G1 MACF1 CEP95 MICAL3 CDT1 GALNT2 CD2AP SEC14L1 MIDN TSPYL2
Column: 41590_2024_1798_MOESM1_ESM.pdf-0-SLC38A5

Genes (15): HS2ST1 HYCC1 PPP1R10 DNAJC1 LSR DNAJB1 PI4K2B GMNN UBFD1 GINS2 PDIA4 CSKMT NUP153 TK1 TIMP1
Column: 41590_2024_1798_MOESM1_ESM.pdf-0-ERLEC1

Paper: PMC11065695
